Paper: PMC12696108 (part 1 of 2)
Gene lists read by software from the paper's tables and supplementary files (Rummagene). Names were converted to human gene symbols, whatever the organism studied; row order is not kept.

Column: 42003_2025_9150_MOESM5_ESM.xlsx-Glut_M_vs_S-Upstream_Regulator
Genes (518): PAX6, NFATC2, MAPK9, FMR1, PPP1CA, UBE3A, EIF4EBP2, CERS2, SOCS6, IL4R, MYB, SRF, USF1, SMARCA5, ZBTB18, SLC18A3, NEUROD1, HOXB4, SCN1A, FBXL5, EIF6, JUN, GDF9, DNMT3B, PPARGC1A, EPRS1, PHC2, TWIST1, BSCL2, IL5, BAIAP2, PIAS1, PSMC3IP, MYOG, GCLM, STAG1, ARID1A, ID3, ATP7A, CHI3L1, HTR6, BACE1, ITGB8, TP63, PGR, GNA11, ZMPSTE24, BHLHE22, SATB1, ADAM10, ID4, LRP5, EN2, TCF7L2, RXRG, FREY1, MEN1, GUSB, GRIN2A, NRAS, ALDH1A2, AR, CNPY2, LDB1, LMNB1, CAMK2G, ZC3H14, PRKAG3, SLC30A7, FANCC, PDE4D, TOX, IDH2, FITM2, LIPE, CDC42, OSM, IGF2, EZH2, PTPRG, ELK4, NOTCH1, TFF2, NR1H4, DDB1, CHRM1, THRA, GABBR2, CDC73, ARID4A, GNB1, IL1B, MMP14, GPAT3, FOS, EP300, REST, NR3C1, CREM, ARHGAP31, PRKAA2, MAFA, KCNK9, CTF1, SATB2, GLO1, STRN, CPE, FERMT1, POU4F1, NGLY1, BDNF, PHF19, GRM3, CYP11B2, ISL1, NDP, SIM1, HDAC2, RPS6KA5, EIF4EBP1, CADM4, KLF4, FYN, CHRM4, H1-6, ALK, PTGER4, CLEC4G, JAK2, MEX3A, DICER1, RNASEH2B, PCDHGA12, IGF1, FOSB, PPP1R1B, ERFE, RHO, KLF6, PGAM2, KDM4C, NR1H3, BCAR1, EOMES, SETDB1, KCNJ2, EPHB4, COLQ, TRIM24, WNT3A, MEIS1, ATN1, MRTFB, TCF4, HGS, SASH1, ANXA7, NREP, PRDM8, TOB1, FOXA2, PRKAA1, HNRNPU, APEX1, ITGA5, NFKBIA, TCF3, BLOC1S5, TOPBP1, HOXA5, TGFB1, POU3F3, ARHGAP21, HEMK2, TSC1, TNF, ERBB3, SOX4, MAP2K1, CNTF, IGFBP2, TAF4B, XDH, MECP2, LIF, IRF8, FAR1, EGF, LAMC1, ATIC, SCRIB, SLC18A2, ADAM17, PTCH1, GUCY1B1, BMAL1, RARA, LTBP4, CSF3, FOXO4, MEF2D, LGALS12, GSR, GFAP, TGFBR2, SETD2, GCLC, AHR, RARG, SLITRK5, ADORA2A, MRTFA, ID2, ERBB4, FEV, VANGL2, ASCL1, GPS2, CCAR1, HRAS, NRL, IRAK4, MCOLN1, MRAS, HTT, YY1, BRAF, KMT2A, CLOCK, GCG, PPP3R1, NGFR, TFRC, RPS6KA4, BNIP3L, PMP22, MKNK1, POR, CHMP2B, EGFR, HIVEP3, PLA2G6, KAT2A, CALCA, MET, APP, TGFA, DUOXA1, TCF7, STEAP2, TLX3, SLC22A5, DNMT3A, OPRK1, GRIA2, RAD21, IL3, IFNG, DRD2, INHBE, PRKCD, RNF5, BMP2, SGK1, DSCAM, EGR1, NFYA, GFI1, CDHR1, CELF1, PTTG1, MAPK1, ARID4B, HMG20A, PDYN, SPRY2, RGS4, PLCL1, CX3CR1, HIF1A, SERPINF1, SLC16A2, HIPK2, DNMT1, TSC2, TSHZ3, MTDH, KLF3, SPOP, LAMA4, GAS6, LMO2, UCHL1, FEZF2, JAK1, HNRNPF, GLI3, GH1, SIAH2, HOXA10, STEAP1, THBS1, CITED1, NFIB, CREB1, HOXA7, SLCO1B3, PYY, HES1, SREBF2, FBXW7, DOCK3, OGT, DRD3, CD38, IPO9, HDAC1, GDF2, CRTAC1, IRS2, MYCN, CHADL, GPX4, SSTR3, DTNBP1, CEBPA, LMNA, FADD, FBXO2, FOXO3, HDAC4, NEUROG2, SMO, MYOC, GSDMD, CNR1, CREBBP, ADAMTS18, SIX5, IMMT, RCE1, SLC6A3, DIO2, KLF15, PBX2, NFE2L2, NR2F1, SNAI2, STRA6, COMMD1, FOXP1, GHR, TNFRSF11B, CCK, UBQLN2, PROK2, ATXN7, C1QL4, EXT1, AGT, PSMB11, COL5A1, EGR2, PHF6, NEDD9, ELK1, MAPK7, CASR, PITX2, NLRX1, AMBRA1, PTH, SYT4, BMP10, NR1I2, FGF2, PTF1A, STAT3, RXRB, SP1, TMPRSS4, GNAS, ADIPOR1, SLCO1C1, LRP1, MAP3K8, PSEN1, NKX3-1, DIO3, CEP120, FUS, HNRNPK, FOXF2, POMC, TERF2IP, SST, EN1, KCNIP3, MMP11, SF3B2, PIN1, SOX2, SIAH1, B4GALNT1, GLI1, ZFP36L2, EGR3, BMPR1A, GATA6, MSTN, GPR174, SLC39A4, SLC32A1, ERBB2, IRS1, GATA1, PKD1, KHDRBS2, NELFB, FANCD2, USP19, PBX3, ENDOG, SAT1, MARCHF5, GBX2, CTCF, IRX2, GPR151, NOTCH3, LPL, STEAP3, IGFALS, RBPJ, POLR2M, CRY1, APOE, MAPT, GPBAR1, KAT6A, KRAS, MAP2K5, CSF1, FGFR1, PTEN, FOXO1, MAPK3, ADCYAP1, SOX9, GATAD2B, GCK, RUNX1, SERPINE1, IFT88, ESR2, TRIM28, CX3CL1, FTH1, ESRRA, CCN2, GNB2, COL1A2, UBR2, METTL8, TDP2, MYRF, TP53, CGA, HOXA13, BACH1, SCLY, KLF11, CTNNB1, NTRK2, OGA, SPARC, CD200R1, TXNRD1, ARNT2, SCN9A, DCX, SGPL1, DUSP5, PPARG, LEF1, TP73, GPC1, PCYT1A, KITLG, TMEM184B, IL4, SCARB1, BMP7, RANBP9, PF4, HMGA1, CYP19A1, H1-1, ST13, TFAP2C, PLAAT3, EIF2B5, TCF7L1, ATF2, PNPT1, DMD, PDX1, SLC30A3, FAM3B, GLUL, SMAD7, TCF20, WNT1, KMT2D, GADD45G, FANCE, MAPK8

Column: 42003_2025_9150_MOESM5_ESM.xlsx-Glut_MP_vs_M-Upstream_Regulator
Genes (479): NTRK2, STRA8, CPT1B, FMR1, IRF3, GPR174, TBR1, MBTPS1, DNMT3A, KLF6, LRP8, IGF1, HDAC5, RBM47, TAF4B, ADORA2A, ZNF202, FANCC, SOX3, HOXA10, ESR2, MEX3A, SLCO1C1, KLF3, IL10, DNMT1, SPOP, EIF2B5, POR, ABCG1, PEAR1, TCL1A, PIN1, TEAD4, DLG3, PIK3CG, PPP3R1, E2F2, MST1, FOXF1, TCF7, INHA, ZNF219, SASH1, ROCK1, RBM20, FXN, NGFR, RPTOR, ATN1, DGCR8, TET2, ABL1, ENDOG, H1-1, CSF1, ST13, SCAP, MBOAT7, CNKSR2, MAFA, IL6ST, ELOVL3, SOX6, MYCL, HSF1, MAP3K7, HDAC4, PRKCG, TFF2, GPS2, CREM, ADAMTS18, SRF, WNT1, MSGN1, FDFT1, CDK2, S100A4, EGR3, FOXO3, FGFR1, SH3TC2, HRAS, LAMTOR1, FGFR2, TSHZ3, MYOCD, VENTX, ATXN7, PGR, SCARB1, HOXC6, VAX2, NFKBIA, FOXP1, EPRS1, MYD88, LAMA4, MAPK14, ATE1, GAS2L3, POGLUT2, DUSP6, DDX3X, NR2E1, KMT2A, TSC1, CYTH2, H1-6, SIM1, UCHL1, KLF15, HLF, MAP2K7, IL4R, ANGPTL4, BSCL2, SOHLH2, KDM4C, BMP2, HOXA3, AHR, SHH, APC, CREBBP, LSS, PER2, NEIL2, KAT5, ACACB, EFEMP2, POU4F1, GRIN2A, APOE, ID2, SAR1B, CFTR, GPAT3, CTNNBIP1, NMU, HNRNPK, BCL2L1, EXOC3L1, TAF7, ASPN, AHNAK, G3BP1, CDC14A, MTDH, TARDBP, TET3, NLRX1, CD44, LGR4, OSBPL8, SRSF3, PRKCQ, PDE8A, LIPE, ADCYAP1, BAG3, MAPK3, ACAT1, SNAI1, FGFR3, ADM, FOS, QKI, TAF4, GRIN1, PML, UPF1, INSIG1, GFRA1, GFI1, NDRG1, TIAL1, CNR1, TOR1A, PER1, RXRB, POLR2M, EIF4EBP2, HMG20A, H2AZ1, SOX9, GPX1, DEK, TCF20, MEN1, TGFB1, MECP2, GPR151, SULF1, CAMK2G, TP53, CCND2, INHBA, PLG, POMC, S100A10, CPE, BMP4, GABBR2, EGFR, TEF, CEBPA, SULF2, PIK3C3, SREBF2, TRIM13, UCP1, LMX1A, FRZB, NGLY1, NOTCH3, MTNR1B, TP63, ZFP36L2, IPO9, SMAD2, CCND1, MTTP, BMI1, HNF4A, PRKCH, MEIS1, APP, PROX1, OGA, CTSD, SYNJ2BP, EOMES, LMO2, FOXO1, RXRA, TLR7, RNF31, SMARCA5, WWTR1, IFNB1, MANF, SKP2, GCG, BCL11B, AXIN1, PIAS1, FOXO4, ANK2, PPARD, RARA, FUT8, DMD, CD274, P2RY2, MYOC, CTNNB1, MKKS, CH25H, TCF4, TRPS1, SMURF2, SPTBN4, SMAD3, PTTG1, CREB1, LMNA, MYOD1, EGR1, ZBTB7B, DLL1, AMBRA1, IL4, ATXN1, MYCN, NPC1, TOX, EXT1, RARG, STK40, FOXC2, CDKN3, HELLS, THPO, COPS8, NUS1, SLC16A2, FGF21, ATP1A1, GRM3, ERBB2, CHD8, FGF10, EGR2, CCN2, ATP7A, SEMA7A, GNB1, GPC1, MECOM, DTNA, SIN3A, FKBP10, UBA6, EP300, GRM2, MRAS, NAP1L1, VCL, PAPPA, FREM1, AR, SLC4A5, TWIST1, STAR, CGA, POGLUT3, IL6, USP19, INSIG2, MET, OSM, RECK, UBQLN2, MPZ, NRAS, ATF4, PEX5L, RGS4, ID1, NEU1, MGA, DHX36, BRAF, IFT88, HADH, ARNT2, PPARA, PPARG, KLB, DYNLL1, TYK2, PRKAG3, SAV1, CCN4, BGN, EDN1, PTHLH, NR1H4, PBX3, SLC40A1, NPY, CHUK, E2F4, GNB2, ADAM12, BCKDK, TGS1, CDH2, TMEM184B, CDC14B, JARID2, HTT, APOM, GDF2, ASCL1, OPA1, ABI1, HOXB4, SLC18A3, RNF4, SOX2, IGF2, STARD5, AGT, MED13, PTF1A, SLC4A3, SCN9A, ATOH1, TNRC6A, THRA, MMP2, NFATC2, KDM2B, SPRING1, ATP7B, SP1, BMP7, ZMPSTE24, TRIM28, FOXC1, SCTR, PKIA, MPV17L, TERF2IP, FGF2, NPC1L1, EIF2AK3, LOX, BDNF, CHADL, FNDC5, EHMT2, TCF7L2, SIRT1, PRKN, PDYN, KDM4A, SLC13A1, IKBKG, C1QTNF1, HMOX2, HSPA9, ESRRA, SATB2, PPARGC1A, SP3, TTN, IRS1, TSPO, GDNF, E2F3, LPAR1, CDX2, PTH, CLEC1B, CTF1, MLLT3, IKBKB, TGFBR2, FGF19, KCNJ2, KIF3A, SST, OLA1, MYCBP2, COP1, CYP51A1, MCOLN1, CLOCK, CDK5, SFRP4, NEUROD1, XDH, FKBP1B, CHLSN, VDR, GATA1, TFAP2C, ERO1A, HLX, DKK1, PTEN, MED30, LEF1, METTL14, MTNR1A, LDB1, DBI, MKNK1, KAT6A, SPARC, TP73, PAGR1, PPP1CA, SLC30A7, FGF4, NFIA, BHLHE40, FANCD2, NOG, KLF5, TGM2, TMOD1, SREBF1, HMGB2, MFSD2A

Column: 42003_2025_9150_MOESM5_ESM.xlsx-Gaba_M_vs_S-Upstream_Regulator
Genes (336): DDB1, SLCO1C1, DLX2, SLC16A2, PROKR1, MBTPS1, CD3E, NCOR2, COX5B, FBXL5, CNR1, SREBF2, EIF2AK4, CADM4, CAV3, CLUH, PRKAA2, ABCB10, IL1B, ST13, TXNRD1, DBI, PTPN6, LIPE, EIF2S1, RAD21, LMO4, ID4, PPP2CA, PTF1A, ELOVL5, MED20, ARID4B, PTN, SUZ12, WNT10B, FTH1, MDM4, MYCN, MYCBP2, TSC2, ARID5A, FOXP1, CREM, PTGER3, MMP11, NEUROD2, AGPAT2, ATP7B, PADI2, MTOR, SUPT5H, UBR2, PIK3C3, PGR, EXT1, FBXO2, ERBB2, PTEN, PNKD, GPR174, DTNBP1, KCNK9, PTPMT1, LGALS12, METTL8, TARDBP, MARCHF5, PTPRG, CYP26A1, GNA11, TP73, SIX1, PHC2, RGS4, MFSD2A, NRL, GPER1, ZNF503, HEMK2, FDXR, STAT6, CSNK1E, NEUROG3, APP, SYNCRIP, DMD, CUX1, FGF21, FOXO1, NFYA, PLIN5, BMI1, SIK1, MCOLN1, ACSS2, GABPA, PPARG, MEIS1, TCF7, TFEB, IRS2, ACLY, ADIPOR1, TAFAZZIN, EIF4EBP1, STK40, KLF3, CAMK2G, ADCYAP1, SERTAD2, FANCD2, FANCE, HES1, CEBPA, ACACA, SF3B2, KAT2A, CREB1, SLC30A3, GCK, FADD, MAOA, HTT, CUL4A, NRG4, TP53, SIRT1, PRKAG3, UTS2R, ACVR1C, HUWE1, YY1, FMO3, YTHDF1, SERPINE1, DAG1, KAT6A, IGFALS, POU4F1, EIF2AK3, DICER1, PAX6, LRAT, UPF1, TWIST1, ABL1, MECP2, BDNF, IRS1, TRAPPC1, SPOP, TEAD4, PNPLA2, PXDN, SREBF1, TLX1, ELAVL1, MBD3, TASP1, USP39, TH, SOX2, KIF3B, TP63, IFT88, LRP8, GYS2, TOB1, SCAP, CITED1, FREY1, CLIC4, ANXA7, EBF1, NPBWR1, MAPK1, FBXW7, FA2H, MBOAT7, TFDP1, SIM1, CTCF, KCTD11, ASCL1, MYRF, EIF6, MEX3A, RBBP4, IRAK3, YBX1, PTTG1, FADS2, TRIM71, PSME3, FFAR3, RBL1, POR, HBP1, TOX, KCNJ2, INHA, TMEM184B, CX3CR1, HERC1, RARA, NR1H4, RARG, RAB2A, C1QL4, CHRNA9, ZBTB22, CD38, UCHL1, UBQLN1, KMT2D, ACACB, EGR3, DPPA5, GPR55, BACE1, OMA1, CHRNA3, PCDHGA12, KMT2A, ISL2, RBM47, HEXIM1, DLX1, ID2, CBX7, SLC32A1, ABCB1, LHX5, CDK2AP1, EGR1, PEX5L, YWHAQ, SLC2A4, LMX1B, AMD1, IMMT, STEAP1, GRIN2A, PPARGC1A, GLI3, FOXM1, ARID4A, PGAM2, WNT1, CDC37, PRMT1, PAK2, PTP4A3, QRFP, GSDMD, SOST, CDKN1B, CASZ1, PPP1R15B, LMO2, CLOCK, CHKB, IL10RA, LMNA, BAG3, KLF15, MAP4K4, CCNC, CHLSN, GRK5, DNMT1, UCP1, CHCHD10, PHF19, SFRP1, SMC1A, AFF4, IGF2, S100A16, TNRC6A, PIM1, FOXO3, FEV, CELF1, PBX3, PSMC3IP, LAMA4, GBX2, KHDRBS2, UBE2O, SPRING1, RANBP9, TCF20, FOS, PAX2, ARL6IP1, ITGB2, SMPD3, CNOT3, INHBE, NKAP, TSHZ3, SH3TC2, PCYT2, MEN1, SGPL1, TLX3, EOMES, AMBN, FUS, STEAP2, MAPK8IP3, TSC1, FAT1, PPP4R3A, FOXD1, ROBO1, STAG1, EGR2, MYBL2, NTRK2, PPARA, HNRNPF, DLX5, IPO9, EIF2B5, ME1, USP19, FNDC5, GSR, KDM4C, TRRAP, SOCS7, TXNIP, SLC39A14

Column: 42003_2025_9150_MOESM5_ESM.xlsx-Gaba_MP_vs_M-Upstream_Regulator
Genes (354): BCKDK, MPZ, TRIM28, EN2, TFEB, GDF2, HNRNPU, SMC1A, HTT, DDRGK1, DCN, PGR, COX5B, OGA, ZBTB7B, ING1, PTTG1, DEK, REST, GLIS3, LRP8, MCOLN1, RBM20, GAS2L3, MET, IMMT, TMEM184B, OTX2, CNGA3, GSK3B, USE1, EP300, FUS, METTL14, MCPH1, DLX6, ARL6IP1, FGF8, FEV, IRS2, ANGPTL4, IGF2BP1, DIO3, BRAF, CREB1, ASCL1, LIPG, IRS1, CHD8, ARID4B, TAF10, MBD3, ZFHX3, KCND2, NOTCH3, AMBRA1, PDX1, ARID4A, HOXA10, PRKAA2, SPRY2, LRRC8C, SUPT5H, PPIF, HIVEP3, ZNF148, DLX1, LMO2, UBQLN2, DLL1, CDC14B, PMP22, DNMT1, TAF5, LMNA, SLC25A12, PPARA, CEP120, RET, IL4, RARB, SCARB1, EIF2B5, RGS4, PHC2, TARDBP, TSHZ3, BACE1, CUL3, WNT16, WNT10B, PRKAA1, TCF7L2, BDNF, S100B, ULK4, SLC13A1, FOXD1, NR2F1, MDM4, LRAT, GPR151, DLX2, CDC14A, RARA, EBF1, TWIST1, GREM1, CAMK2G, GATA1, TFAP2C, PTH1R, TMBIM6, SPRY1, MECOM, LHX5, PPP3R1, HOXB3, EOMES, ATOH1, PAX2, GSX2, STEAP3, IL25, DCC, BMI1, FFAR3, CEBPA, FGF19, SF3B2, RELN, NEUROD2, SRF, KAT2A, TSC1, GDNF, TNF, GJB6, CASZ1, TP53, CDK2AP1, NFE2L2, BCAP31, POU4F2, IKBKB, EHMT2, TASP1, ARID1A, EIF2AK3, HES1, NR2E1, LEF1, IL1B, YAP1, IGF1, ERCC4, KCNJ2, TP73, SUZ12, EN1, GNA11, ELK4, ALDH1A2, BCAR1, NCOA6, SLCO1C1, PAX6, NOS2, GIP, MANF, ACOX1, YBX2, RELA, SEL1L, HNRNPA2B1, CASQ1, CGA, FITM2, H3-3A, DGCR8, KAT6A, SNED1, MAPK8IP3, SHH, FOXG1, TCF3, HESX1, IL5, TGS1, KMT2A, SIX1, RNF2, POU4F1, DDX5, MEN1, NRAS, CAMK1, APOE, DNMT3A, TCF20, IRF8, SH3TC2, CDK5, SOX2, TXN, BCL11B, CNTF, IL2, VIP, WWTR1, RSPO1, GH1, LDLR, SMAD3, CHRNA3, NPC1L1, AVPR1A, LDB1, ERCC3, ST8SIA4, HIVEP2, FMR1, SOST, MTTP, DVL2, NEU1, TBX1, NGLY1, ZNF503, BBS4, HGS, IDH1, GLUD1, FOXO1, APP, DLX5, ERG, PGAM2, ADORA2A, ATN1, PTP4A2, NFYA, RXRB, APEX1, KDM4C, UBQLN1, FOS, RXRA, DGAT1, CPE, CTSD, PIK3CG, IRF4, KAT5, HOXA11, RELB, MYOC, FKBP10, WNT2B, JARID2, SOX8, HADH, PIN1, CPT2, KLF15, DDX17, PPARGC1A, KLF3, MEIS1, DDX25, STAR, SLC16A2, MTDH, EED, LMO4, RGS2, TGFB1, GBX2, CX3CL1, FNDC5, MEF2C, ERN2, FOXM1, CD40, AR, CREBBP, OSBPL8, EMD, AGT, GLI3, SLC4A3, POU3F1, PIAS1, DLGAP3, ISL1, ST8SIA2, CASR, MKNK1, ERCC1, TIAL1, GPAT3, G3BP1, LIN28B, H3-3B, SND1, MAFA, ZNF207, PBX1, INHBA, PBX3, PAK2, LIPE, ATXN7, LEP, CRTC2, EHD3, TFRC, HOXD11, RARG, ETV5, SREBF1, HSPA9, GLO1, TRPV1, ID2, HMX2, CHRNA9, MECP2, AFF1, CACNB4, MYCL, CELF1, UCHL1, PHF19, IGFBP4, ESR2, PRKAG3, MACF1, CD38, NKX3-1, HNRNPK, SRSF2, ITGA3, MYCN, FGFR4, FGF21, HOXB4, OMA1, GNB5, AJUBA, PTF1A, PPP1R1A, CCK, CHD4

Column: 42003_2025_9150_MOESM5_ESM.xlsx-Astro_M_vs_S-Upstream_Regulator
Genes (546): ZIC2, GPC1, TFEC, EGF, CLIC4, SPINT1, MSTN, MYRF, HNRNPU, PRMT8, TMBIM6, SIRT6, ISLR, BACE1, RPTOR, CYP11B2, LSS, PPARGC1A, ARHGAP31, DMD, TXNRD1, HMGXB4, SPARC, PNPLA2, FGF10, PPARG, TGS1, HSD17B4, ELAVL1, HDAC2, KLF3, ATP2A2, CSF1, ZNF503, DLX5, KMT2A, MYC, MIB1, CX3CR1, FOXO3, TAPBP, RNF5, ZMIZ1, HRAS, TET1, COLQ, INHA, GCG, BAG3, ITGA6, PAK1, IGF2BP1, MAD1L1, ERBB3, NOTCH3, USF1, EIF4G2, EGLN3, CAV1, SLC32A1, KIF3B, LRP8, FMR1, PHLDA1, ESR2, ID1, MNT, CREM, ATN1, ARNT, ASCL1, ZC3H11A, CREBBP, BAIAP2, FFAR3, MEF2D, TP63, FGF21, DLX2, KDM4D, TSHR, STAT6, KLF11, CREB3L1, MAPK8IP3, FANCC, GNA11, PTGER4, OGT, AEBP1, IFT88, PEX5L, TSC2, PLA2G4A, CSNK1G3, ERBIN, USP39, TCF7L1, HOXC6, HNRNPK, SLC38A10, SULT2B1, IRS4, SYNJ1, IDH1, KDM1A, ARID1A, TNFRSF8, PPARGC1B, EIF2AK4, AR, EHD2, TCF7L2, PTTG1, PIAS1, GSR, NEDD9, HSD11B1, SMAD7, FANCD2, AKT1, DHCR24, MARCHF5, MEX3A, RAD21, ELAVL2, NLRX1, HTT, STAG1, DNMT1, CDK19, SGPL1, RFX3, HADH, ENTREP3, OTULIN, SSH1, CPT1B, PIK3C3, WNT3A, KCNJ2, KDM4C, RND3, FN1, PCYT1A, SOCS2, BHLHA15, ADCYAP1, POU4F1, CREB1, ACSS2, PAX7, TMEM165, FOXD1, CTNNB1, CHUK, NR1H3, CIP2A, TP73, MYL3, FOS, ACOX1, NRG2, SURF4, POR, ADAM12, EBF1, SETD2, PIK3R1, FBXO2, STAT5B, APC, MAP1LC3B, FBXW7, COL9A1, H1-4, LMO2, SMAD3, APP, SPRING1, RGCC, CDK5, LCAT, EPAS1, SREBF2, MYB, SP1, TIAL1, EPRS1, CLOCK, EGR2, IL1B, RHO, KRT5, JAK2, FA2H, MET, HELLS, FOXP1, TJP1, ESRRB, SLCO1C1, COL5A1, TWIST1, QKI, HIPK1, CDC42, EIF6, TGFBR2, GRM2, FNDC5, SOX18, GRIN2A, NRG4, GPS2, CCN2, SULF2, FITM2, PPARD, LIF, OSBPL8, PDX1, HOXA10, SOX15, RANBP9, RGS2, IGF2, RAX, RETNLB, MTDH, DVL2, ARL6IP1, PTPRO, TARDBP, SCAP, UBR2, SGCB, PML, STAU1, NFKBIA, LDB1, IGF2R, LIPA, GRM3, SOX4, SMYD1, SOX2, NRAS, DNMT3A, IGF1, ITGA3, CHLSN, MYCN, PRDM8, ELOVL2, MTX2, SQSTM1, GRHL2, SOX9, FMO3, MAP3K10, NOTCH4, ERFE, GDF2, ID2, CX3CL1, HIF3A, WT1, CFTR, PRDM1, RBPJ, AGT, TIMP4, LPAR1, ANK2, SLC30A3, MAPK1, NKX3-1, ISL2, STK11, PPIF, CTF1, PLIN5, EPOR, SETDB1, EP300, NANOG, SLC16A2, ARNT2, IL4, PRKAA1, DLX6, SEMA7A, AGPAT2, SOX17, ADAM17, SUB1, APEX1, SGCD, GRN, TP53, BMP4, MTM1, SPOP, EIF2B5, EMX2, ATXN1, TAFAZZIN, GLI3, UBE2O, PTEN, PTCH1, HOXC8, PSEN1, FGFR2, FERMT2, GYS2, FOXO1, ALKBH5, VANGL2, NR3C2, MKNK1, LYPD6, WDFY2, PRKAG3, GPR39, GCKR, RNF20, MEN1, CCND1, NFYA, ESRRA, GNMT, NRP1, MAP1S, PGAM2, MRTFB, SMO, LTBP4, SOHLH2, MAP2K1, FUS, ACACB, KDM4A, UCHL1, EPHB2, PPDPF, CHD4, COMMD1, ADORA2A, TNFSF12, STARD5, CEP120, NOTCH1, PRKAA2, ATXN7, UPF1, LIPE, SPRY1, PITX2, FREY1, PGR, CD200R1, NRG1, SRC, ASXL1, CSNK1A1, FUT8, WNT1, GLA, LPL, METTL3, EGR1, GH1, HMG20A, TJP2, RNASEH2B, MAFF, OTX2, TMEM184B, HES3, PSEN2, SMARCA5, SH2B3, PKNOX1, TSHZ3, IGFBP2, LMNA, CADM4, IGF2BP3, BMP10, CTCF, SHH, NR1I2, MFSD2A, LDLR, HUWE1, SELENOP, ERBB4, YY2, DDB1, SNCA, ENDOG, IKBKB, BMAL1, INPPL1, KLF4, DICER1, ZFAT, IQGAP2, MAP3K8, PAX6, AP2M1, EGR3, GNAS, ADIPOR1, PAGR1, CELF1, ACACA, IPO9, BRCA1, REL, MAP4K4, CGA, GPR174, SFRP1, NEU3, MED13, MPV17L, MAD2L2, NR1I3, TGFB1, NFE2L2, HMGA1, FGFR3, GBX2, ULK4, TH, DGCR8, ZNRF3, ADIPOQ, EXT1, FADD, TGFB3, TFEB, VCP, BDNF, MGA, MYOD1, NPC1, SEMA3D, PRKDC, KLF6, ELOVL3, ATF4, SNAI2, NR1D1, COL17A1, PAK2, MTTP, TRIM21, RXRA, POU2F1, UBQLN2, KAT5, EHHADH, PRKCZ, REST, ELK4, SH3TC2, DYRK2, MCOLN1, DAG1, PKD1, PRMT5, CLEC4G, BMP2, FKBP5, RARA, NCOR2, GSDMD, UCP1, KLF15, ERBB2, PCYT2, FFAR1, VHL, RCE1, MLX, HSPA9, LMNB1, PKM, RDH10, EIF2AK3, NGLY1, IRS1, PPARA, SIRT1, SCARB1, IKBKG, INSIG1, TSC1, DACT3, MMP2, DLX1, ELOVL5, SYT4, ITGA5, TCF7, TRIM31, KRAS, BCAP31, RETN, INHBE, ADAM10, PNPT1, HMOX2, MECP2, KAT2A, DNAJA3, EGFR, LRP1, POU5F1, RELN, SREBF1, NTRK2, TCF20, IFNG, OGA, SMC1A, SOX3, SGK1, ATG7, CPE, HOXA5, ATP7B, GATAD2B, ID3, COMT, PNKD, BCOR, HEMK2, DDX17, IL4R, AHR, CHADL
